Source: Rummagene, which extracts columns of genes from supplementary tables. Genes are given as human symbols even where the study used another organism, and not in the table's order.

Genes (10): CD2, CD96, FASLG, KLRC1, KLRC2, KLRC3, KLRF1, KLRK1, NCR3, TIGIT
Column: cells-10-03104.nxml--Unnamed_1
Caption: as CD112 and CD155 (usually expressed in tumour cells), which are recognized by DNAM-1 (**Table 1**)  Ligands of human NK cell receptorsNKp30NKp44NKp46NKp80KIR-SNKG2CNKG2DNKG2ECD2CD16CD95LCD96CD226 (DNAM-1)KIR-LNKG2ANKG2BTIGITPD-1

Paper: PMC8619016
